Gene lists read by software from the paper's tables and supplementary files (Rummagene). Names were converted to human gene symbols, whatever the organism studied; row order is not kept.

Genes (90): CRISP3, MYC, MS4A8, CALML4, BEND4, LUZP2, DLX1, RAB17, GSTT2, FMOD, AMACR, ITPR2, ENC1, LEF1, TDRD1, GJB1, UAP1, C4B, OR51E2, SYBU, ERG, TNFRSF19, GDF15, TFF3, TWIST1, NEK3, MARCKSL1, EGR2, RPS16, MATR3, PLA1A, HLA-DMB, SLC43A1, NECTIN3, MICAL2, EMP1, PDCL3, GLYATL1, GCNT1, TRIB1, PRR4, GLB1L3, VSTM2L, RAPGEF4, FOXD1, SLC22A3, THSD1, SH3RF2, BICD1, SIM2, IQGAP2, GREM1, ST6GALNAC1, C2orf72, KLF6, CHRM3, COL9A2, CRACR2B, SERPINA1, FYB2, SLC1A1, ESRRG, SMPDL3B, THBS4, RPS6KC1, NPR3, TSC22D1, TMTC4, SLC6A14, HOXC6, B3GAT1, TOX3, RAP1GAP2, CD44, GALNT18, EPCAM, MAP2K6, TGM3, ATF3, APOC1, LFNG, SLC38A11, C4A, PRAC1, REPS2, HPN, DNAH5, LDLRAD3, GREM2, LRATD1
Column: 12920_2014_74_MOESM13_ESM.xls-Sheet1-symbol

Genes (33): B3GAT1, DNAH5, OR51E2, PLA1A, THBS4, REPS2, SIM2, TRIB1, MARCKSL1, GLYATL1, ERG, ITPR2, HPN, UAP1, AMACR, MICAL2, COL9A2, HOXC6, SLC43A1, RAP1GAP2, ENC1, MYC, KLK3, BEND4, EPCAM, AR, CRISP3, DLX1, GJB1, BICD1, GDF15, GCNT1, RAB17
Column: 12920_2014_74_MOESM15_ESM.xls-Sheet1-gene; 12920_2014_74_MOESM14_ESM.xls-Sheet1-gene

Genes (2085): GASK1B, COLEC12, CXCL2, ITPR2, NR2F2, GSTM5, CIRBP, STK17A, FYB1, FOS, CPA6, SMDT1, CRYZ, PPP2R5B, FCGBP, SP5, PMEPA1, AGGF1, LIMA1, NUS1, SNX7, DIO1, ANGPTL2, DYNLT3, CTSA, ERCC5, CPB1, RRAS, SH3RF2, GLIPR2, RLN1, NUDT11, APOLD1, PPIP5K2, AMPD3, ERLIN1, SMOC2, SPRY4, RASL12, GDI2, RAB10, GAS1, DUSP2, MSRB3, DDX17, ANTXR1, ARMCX2, C4B, MAPK10, TBL1XR1, ABCC5, MGAT4B, F11R, FGD1, LAGE3, ADCY2, EMP3, SLC18A2, MET, CPVL, TRAF3IP2, TMEM79, HS3ST3B1, ITGB6, CNN3, MOXD1, EFNA5, SBSPON, PRSS23, WLS, VGLL3, RNF185, SERPINE1, LYPD6B, SQLE, RAB27A, TXNDC9, LNX1, IRS1, PLCB1, AMOTL2, LYSMD3, ACP5, CRYM, HGF, ZBTB10, COL9A1, PSEN2, RNASET2, LSMEM1, HACD1, GCSAML, MOCS2, TMEM64, TPSAB1, HLA-DRA, DNAH8, TSPYL5, ZNF512, ARHGAP18, SLC14A1, ZNF615, CLIP4, STC1, ITM2C, GNAQ, LYZ, ZMAT1, PSAP, TP63, RNLS, PARVA, H2AJ, PLEKHA3, PDE7B, BLNK, CNTN3, TXNDC16, GIGYF2, TGM4, FIBIN, FCN3, FKBP11, MLEC, SLC7A8, KCNN4, OSMR, SAMD1, IL1R1, MPPE1, RANBP2, MIEN1, BBIP1, CDC50B, RDH11, KBTBD7, LIPT1, FAM219A, ZNF518A, COG6, POLR1F, CD69, MT1G, DPY19L2, SLAIN2, EDNRB, RXYLT1, FAM43A, TNS3, PPP1R7, QSOX1, LPXN, ARID5B, SAA2, CMYA5, KLHL23, ZEB1, GSAP, STOM, SLC25A12, GPR183, PAK1IP1, KMT2C, PHYHD1, GRAMD2B, PLTP, PIAS1, ARHGAP6, SLC29A2, PLEKHH1, PLCB4, SHISA2, GSN, SLC30A4, PLPP3, PLOD3, KANK2, TFF3, CD48, MCTP1, MTUS1, FST, ABHD13, NFIX, BCKDHB, SMCO4, ARCN1, COMMD10, KANK1, MPDZ, AKR1C3, ASNS, SCARA3, AGA, C2, ITGA8, MAD1L1, NDFIP2, YTHDC2, MXRA7, NINJ2, FRMD4B, APP, IER2, ULBP2, RAB3B, CHI3L2, GSTZ1, TEX9, ST6GALNAC3, ZBTB43, SETD9, GGT1, PIMREG, KMT5A, LPAR6, CAMTA1, ABCC8, ZBED8L, SLC26A2, JAM2, CD14, RAB7A, LXN, POSTN, TUT7, CEP70, TNFRSF21, CRACR2B, EVI5, ADGRL2, FAM162B, EPS15, COG7, AK3, IDNK, CASZ1, THSD4, IVD, FERMT1, PPFIA2, CCNH, DDX18, SLC66A2, LEPR, KLK11, DUOX1, TMEM144, SLC10A7, FLNA, GPD1L, TPPP, SLC35A1, RCBTB2, LIPA, HACD3, SETMAR, WWTR1, PITPNA, GMNN, LAYN, TCFL5, ADPRM, YPEL5, CDK6, PAGE4, KLHL29, ITGA6, NEFM, ALDH1A2, PYM1, ENTREP1, CSNK1A1, TMEM117, GMPR, TWSG1, SNCA, SCNN1G, GLB1L2, IL6, AIMP1, ANO7, COX16, MYRIP, FHDC1, DTD2, WBP1L, MITF, RAB11FIP2, CXCL12, ISLR, FOXD1, SC5D, ZFC3H1, SQOR, DUSP1, CRISPLD2, PLSCR4, IFIT1, EPHX2, ESM1, CDH3, SPDEF, GNAS, CCNC, RCAN3, RNFT1, SERBP1, ATP2C1, ATG4A, ALDH3A2, ABCC3, B3GALNT2, TACSTD2, TPSB2, PCNT, HERC6, RBM47, KCTD18, RBM7, INPP5A, PPIF, GGTA1, ACVR1, PCP4, PMP22, IL33, KLF9, H4C5, FAS, TIPARP, ZNF608, PLVAP, KLKB1, ELL2, C1orf54, NDE1, ERBB3, ADGRF5, TNFSF10, SLC25A13, EFNB2, CRYAB, PICALM, UQCC6, SPARCL1, STK32C, KCNMB1, ARG1, RNF145, BAIAP2L1, COL4A4, IL20RA, WDR7, EEF2K, MCRIP2, PRMT6, CFTR, SLC39A11, CLINT1, GULP1, PPARG, DRC9, TRIM23, TGM3, PTGS1, SRPRB, AOX1, PCBD2, CHST15, SEC23A, NTN4, C2orf72, PTX3, C9orf72, ZNF697, SGCB, TYROBP, CYB5D2, PABPC1L2B, DKK3, FYB2, ADAM10, HDAC4, PCDH9, BTF3, SGMS1, LYPLAL1, DIMT1, LMOD1, A2M, RPS23, CBR3, SFRP2, CEBPG, SRI, GBP3, ATP2A2, ANKRA2, CRLS1, RGMB, KLHL41, CD44, CEACAM1, CLU, DHRS12, TIMP3, TMEM106B, FBXL4, MDH1B, PCOLCE, SLC35F2, FOXF1, C12orf76, KIAA1210, PELO, GALNT18, RNASE6, POP5, CPXM2, SH3RF1, SLCO4A1, SF3A1, SLC12A2, UFL1, NSFL1C, THEM4, FOXC1, SIAE, CTSO, DST, ZNRF1, GGTLC1, SLC2A5, FMO5, NDP, SLC35A3, MED28, HGSNAT, GGTLC3, ACTC1, NEXN, ZFYVE16, SERPING1, SLC25A30, TNFRSF19, ZFAND4, CRACR2A, RNF213, HOXB2, ANP32A, RPS6KC1, BTRC, GIT2, ENTR1, GM2A, SRSF11, SMARCA4, NEFH, PDZRN3, EBPL, BIN1, PCDH18, LGALS3, ABHD6, PRKCA, ZMYND11, RSRP1, NIPAL3, TPM2, HOOK3, PDZK1IP1, MBLAC2, UQCC2, BMPR1A, RBL2, RPL5, VPS36, WNT5B, CPSF6, KBTBD6, HNMT, LCP1, CDC42EP5, TMX4, C1orf116, HLA-G, CLCN5, KLHL13, WWC2, ZNF331, ADAMTSL3, SREK1IP1, SRD5A1, KDM5D, IL23A, PPP3CB, SMIM14, SLC22A4, HPN, PTPRN2, NCALD, TARS1, PAMR1, LIMK2, SOAT1, ST6GALNAC1, CD59, QDPR, ZNF281, ABHD2, AUH, C16orf54, ZNHIT6, CCT6B, CHRM3, SIM2, VWA5A, WBP4, SLC25A27, ZNF765, MAN1A1, CAVIN1, PDE11A, PLN, CDC73, PM20D2, PASK, NUDT4, DSEL, MARVELD1, TBXAS1, YAP1, SULT1C2, HLA-C, ITGB2, GNS, CFAP68, SLC35B4, EPB41L2, NIPBL, TLR3, KCNN2, MS4A8, BPTF, PAM, DIPK1A, CHN2, FAM149A, RAB39B, BHMT2, ATE1, NBPF1, CYP1B1, CCL2, MYADM, UBN1, ZHX2, NECAP1, GJA1, NECTIN2, NDNF, ZCCHC9, ENPP5, NALF1, LRCH2, SERPINB11, ARPC5L, VSIG2, SCUBE2, ADI1, FRMD6, SSX4B, MYO6, AFAP1L2, ZNF706, PKIG, NEDD9, SCCPDH, ZNF44, AKAP7, TRAPPC13, TNFSF15, OTULINL, OAS2, MYL2, IKZF2, TMEM168, CDK2AP2, SPATA18, TNFSF13B, TANK, ZNF226, NCOA4, PRKAG2, DNAJA4, ILDR1, EIF1AY, USP40, PIGV, AMIGO2, FBLN2, MROH1, SRGN, SH3BGRL2, CAV2, SCAMP1, MASP1, APOO, ZNF516, FGF2, DDIT4L, PI15, GREM1, GRK3, RBPMS, MIER3, PTPN13, RASAL2, MME, LACC1, ARMCX4, PHF11, CRYZL1, VMP1, LIX1, PALMD, ANXA8L1, EXOC6, ZDHHC4, TGM2, GCNT3, ATF3, GK5, SUCLA2, PFKFB2, TNC, ADIRF, DMRTC1, GNA14, TENT5A, TESK2, GSDMB, HLA-E, PRRT2, SERTAD1, SGMS2, CACNB2, TWIST2, KLK4, CUX2, MAN2A1, APC, FAIM2, BMP6, PRRC2C, HIBADH, COL12A1, P4HA2, DPY19L3, CAP2, MPEG1, COL4A6, IRF2BP2, ELOVL7, IL10RA, REEP6, H3C10, MT1F, UCHL1, ACP2, NES, LYN, CCDC69, TMEM121B, TPM4, HS3ST3A1, MPZL2, CCL3, AIF1, RAB21, TNS1, ACTA2, SYNGR2, RBM27, LDAH, ZNF233, TM9SF3, NOS1AP, CHODL, MS4A7, NDRG2, CHD9, TSC22D3, CELF2, GSTM2, PRKACB, SUOX, RALB, PROK1, CCNG2, SRF, ALDH18A1, PEX13, KMT2A, GCC2, MEIS1, COG3, PPFIBP1, GSTO1, HLA-DMB, COL15A1, TPM1, MIA3, IP6K2, NIPAL2, CX3CL1, GCNT1, PDE4B, AGPS, OLFML1, PODXL, KLF6, DMXL1, EPG5, KLRB1, WSB1, LRRN4CL, NCEH1, SCAND3, SLC8A1, C1S, PIK3AP1, EPHB6, KIF3A, GPRASP1, KRT14, PSAT1, WFDC2, CAPN6, LARP6, RNF150, RFC5, MDFIC, ESRP1, DDR2, ANTXR2, MAP3K8, FCER1G, FBXO4, AXIN2, PDSS2, TASOR2, IDH1, AJUBA, ARMCX1, NOTCH2, RBMS3, MXRA8, MMP7, BTG3, GBP2, THSD1, SETDB2, C11orf52, PRKD1, UHMK1, PDGFC, NRP1, LPGAT1, NUP107, RPS24, FAAH, CASD1, GTF3C6, EFEMP1, PRR4, FLRT2, HLA-DRB5, FZD1, MTARC2, FOXO1, ADAMTSL1, CDV3, GPR155, PRNP, LCN2, RNASE4, DPP4, KLF4, YBX3, BOC, RARRES2, GRAMD4, ZNF33B, HLA-B, CDC14A, CAB39L, GADD45B, SFT2D3, PROSER2, HRAS, MAGI2, PKP2, JAZF1, GP2, HPS3, SP8, B3GALNT1, FAM221A, ACAD8, RORC, FBLN5, CPNE4, DSTN, AGL, HGD, CAST, GDF15, BCL6, ACVR2A, UBE2J1, TBC1D8B, MYSM1, DNAH5, DYNC2H1, KRT7, CLDN7, DAB1, XAGE1B, SLC1A1, S100A2, TMEM200B, UST, MACROD2, PDCL3, CHCHD7, DCTD, HSPB6, TMEM50B, SMPDL3B, KYAT3, SP140L, ATP2C2, CLIC4, NHLRC3, NSUN7, BEND4, PPP1R2, VTCN1, CCN2, ADAMTS1, HLA-DOA, JAKMIP3, CWH43, CCDC186, FOXP2, SLC44A4, PLA2G12A, LAP3, GJB1, COL9A2, FERMT2, NUDT14, CYTL1, PYROXD2, ENDOD1, FUCA1, PBX1, GLIPR1, ZNF655, TMEM87B, SLC38A11, BCAM, TMED7, CPA3, TMEM243, FHL1, DNASE2B, MNDA, NICOL1, INPP1, CYP3A5, SULF1, TPD52L1, TMEM220, FXYD1, CERT1, PUSL1, KCTD3, OSBPL8, B3GALT2, STEAP2, PDS5B, XPOT, APOD, HBEGF, P3H2, TOMM20, CSTF3, SELE, CHMP4A, PALS1, ACP3, DIO2, DACT3, INTS10, PLBD1, EMILIN1, SGTB, MANSC1, DNAJC6, MAP7, MARCKSL1, LAMA4, BASP1, RAB27B, CD38, CCL5, CDC42EP3, FAM13B, TGFBI, SERINC1, AXL, ADARB1, PHF8, MAML3, FCER1A, SFRP4, CLN5, FZD5, CD2, EPHA3, MAGEC2, GLRX, TMPRSS2, ARL5A, KCNJ15, SKIC8, MYL9, ACKR1, RGS10, JAKMIP1, P4HA1, SYNC, ORM2, EEF1A1, ACSM3, ARHGAP24, MORN2, COX20, TRPV6, SEL1L, FKBP14, STAT6, ZKSCAN1, CDC14B, CANT1, DMAC2L, SNRPN, NEU1, NEK3, CFC1, YIPF1, ANXA4, BRI3BP, CYP39A1, LONP1, ANGEL2, GLI3, EVC, LRRC31, MAMDC2, TRIM13, PDE9A, VEZT, TRIM29, LAMB1, LMNA, PLXDC2, LY75, MSX1, DORIP1, PTPRT, RAB18, KLHDC1, BMPR2, ESRRG, HLA-DPB1, PRICKLE1, MEF2C, RSL24D1, SUCNR1, MYO10, ABCB1, AZGP1, KCTD14, NUCKS1, PGM2, S1PR3, SUDS3, MT1H, PRRX1, ERCC1, ARMCX5, BBS4, COBLL1, ASB5, NECTIN3, TMEM237, SERPINB9, ACSL3, HEPH, RORB, NSMCE2, OAT, FARP1, SMAD6, FBLN1, EPS8L1, JCHAIN, ANXA3, GABARAPL1, CDH11, TSPYL1, GNL3L, TSPAN2, ANKRD13A, EIF4A1, RPS27L, PLPP5, FLCN, PJA1, RLN2, ERICH5, SCGB1A1, SLC23A1, LMO4, SNAI2, VAMP3, SCARB2, CGNL1, NUDT12, ECM2, LIMS2, CYBB, RAB17, RBM3, MEN1, ELF1, TWIST1, TNRC6B, FAM135A, TMEM87A, APCDD1, RUBCN, CALU, H3C4, PDLIM4, UTP14C, SAMD4A, ILK, KRT23, CFB, LIX1L, CCDC59, SOX9, TTLL12, ACSL5, CCK, DCN, G3BP2, DEFB132, DUSP5, DIAPH1, NSG1, SH3BGRL, CTSK, SPMIP5, JADE2, SLC30A5, CPEB3, SLC52A3, PIGA, HLA-DPA1, RILPL2, BCAP29, MX1, RRAGC, PRDM6, FLRT3, SLC27A6, MCL1, NAP1L5, SORBS2, AOC3, TMEFF2, DNAJB11, ADTRP, CX3CR1, SYBU, RFPL2, TMEM33, FLT1, ADD2, MTARC1, CTTN, MICU3, CTH, WSB2, ATG5, MAP3K20, ERO1B, PTPRC, FKBP7, ANG, COL4A3, REG4, ZNF577, GNE, RAPGEF4, FBP1, SEC63, HIVEP3, RNF39, COL6A2, MBNL2, STXBP6, PIGL, MS4A6A, NUP58, TRPS1, FAM13C, NKX3-1, THNSL2, UNC80, MYOCD, MAGEA2, SRPX, CLIC6, CTSV, LGR4, RFPL3, UBR5, SPRR1A, CFAP69, CBR4, BLOC1S6, MALT1, OBSL1, PLAAT4, MFAP4, NANOG, FDFT1, RNF146, NT5C2, FAXC, GALC, EPDR1, LAMP2, HIPK3, SLC39A8, TENT5B, FCHO2, FSTL1, HLA-DRB1, STYX, HOXA13, VMA22, KIZ, TBX3, QNG1, RAP1A, PENK, CRISPLD1, MAOB, CPEB2, SEPTIN10, RAB34, EID1, MKLN1, GRB10, GSPT1, FAM169A, PEX3, MYOT, PAIP2B, PSMC2, C1RL, MYLK, ALG13, CKB, SERPINB5, NCAPD3, ALOX15B, PROS1, SLC1A4, AOPEP, CCL4, SYNM, ALCAM, LAMB3, COG5, PLCL1, BCAS1, MT1M, ANOS1, AMD1, ARSD, C11orf71, ZNF589, ECHDC1, HOMER2, MCAM, RGN, ACY1, SERPINF1, NT5E, GSTA4, SCRG1, CC2D2A, HECW2, LUZP2, YIPF6, PLAGL1, FZD7, ZFP36L2, PTPRK, HOXA10, ENOSF1, KLK2, DNAJA2, VSTM2L, C5, IRF9, NR4A3, SLC18B1, FBXO9, NFXL1, TAOK3, CES1, ADAM9, MYL5, TMEM135, DNAJB4, GLUD2, C3orf70, LPL, SPART, NAP1L2, ADPGK, PPP1R14A, SORL1, CORIN, DDIT3, NSMCE4A, ZBTB38, GLYATL1, JUNB, ZFP36, TSPAN1, ADGRA2, CAVIN3, SPRED1, OCIAD1, PROM1, GK, SNX21, TMTC4, VCAM1, CAB39, HS6ST3, MAML2, PRUNE2, APOBEC3F, COX7B2, CDH5, VIM, SFSWAP, C1orf115, OR51E2, ZNF385B, EOGT, S100A10, IER3, GATA2, CD177, MAGEA6, ATAD1, SSX3, MAFB, CDC37L1, RAB29, ANKRD22, CSRNP1, NAPEPLD, CASQ2, ZNF185, IFI44L, PDCD4, MDM2, MYH11, NEGR1, ARHGDIB, SHLD2, LRRIQ1, PDLIM7, SEMA3C, RALGAPA2, RHOB, NUPR1, C1R, WIPF1, SIPA1L2, OMD, TAF9B, SCRN3, ANKDD1A, CYP1A1, ALAD, PEX7, IMPACT, SNURF, FRMD4A, NEBL, RAB8B, DLX1, S100A4, NPY, CNOT2, ATP8B4, FGG, GNG4, APOC1, EMP1, MAGEA3, FAM107A, ITGA1, CFI, KRT17, HSD11B1, CTSB, CYP27A1, TGFB1I1, FHOD3, FLNC, ABCC11, SMARCA1, PTGFR, CCDC125, BAG2, SYNE1, CRTAP, ATP7B, WARS2, PDPN, PPP1R3C, RPS16, ZNF280D, VWA1, FGFR2, GTF2A1L, USP9Y, ATP1A2, MSANTD4, RHBDD1, FGL2, ADH5, MGST2, HOXD8, RAI2, RND3, APOBEC3G, PPP1R3E, CALHM6, C9orf152, GABRE, AGFG1, CD46, SMN1, IFIT5, CHPT1, DPT, GLT8D2, GPR34, IL6ST, RAB3IP, ACTB, NPC1, PTEN, SERGEF, ATMIN, RWDD2A, LPCAT2, RPL10, WDR4, SLK, SLC39A2, CPED1, NEO1, ZNF75D, TLR4, PDHA1, ALDH7A1, ACP6, MT1E, AGTR1, UPK1A, ANGPT1, CSF1R, GGPS1, COPZ2, ACTG2, COL1A2, LST1, CARD16, MT1X, SELENOP, PTK2, UBR3, ERG, HSD17B11, BBX, UBXN4, ITGA5, RPL31, DEPTOR, UCP2, AHNAK, UEVLD, PIKFYVE, PHKA1, PIP4P2, PIR, KLF2, LDLRAD3, SSX2, PPP1R14B, AQP11, CRIM1, ITCH, CCND2, GNPDA2, TRIOBP, TUBB6, NBR1, FGF7, RBMS1, CNN2, TRPM8, RARRES1, NLGN4X, MPZL3, SMPDL3A, GSTO2, TRIM22, UFM1, LTF, ATP5MC3, TAGLN2, HOXD13, EGR2, SUCLG2, KPNA5, SPOCK3, SLC26A4, ABCA8, ESR1, COMT, SHOX2, ANKRD35, ZNF658, TMEM98, GNAI1, ASB2, UTRN, ADAT2, MKX, CHRDL1, GCAT, SENP6, PAOX, TMEM35A, ACYP2, SEC23IP, SSX1, SERPINB1, CCDC80, CCPG1, BKGD, LEF1, CDO1, SFMBT1, FBXL22, ATG10, MATR3, EMILIN2, MUCL1, FOXQ1, CCDC102B, PWWP3B, CBX7, MMADHC, EPHA4, DLAT, LPAR3, PDZRN4, PHAF1, EGR3, SLC7A11, UBALD2, CFD, SFRP1, SORD, B3GAT1, SLC39A10, PGM3, ECRG4, STIP1, WFDC1, C1orf226, PCYOX1, HERPUD1, MUC1, NACA, CAV1, FOSB, TSPAN12, COX7A1, TCF21, SLC22A3, RAD50, RPL13, ROR1, THBS4, SPRY2, SLC24A3, PIK3R1, ANO4, STK17B, ABHD17C, DNAAF9, ZNF814, CBL, FABP3, NT5DC1, RSPO3, CALCOCO2, POTEM, RRN3, PDE3B, SAMD13, QPCT, PCDH10, TMEM63A, SIK3, OGFRL1, FOSL2, RCOR3, FNDC3A, SRGAP2C, EFS, SLC52A2, EAF2, CAPZA2, PTGR1, MCCC2, FBN1, ZNF140, CXCL6, GNPDA1, PDLIM5, BMPR1B, EIF3A, RNF41, CCDC167, SESN2, MCUR1, CALML4, CDK16, NMT2, EPPK1, LAS1L, DES, DIAPH2, OLFM4, SDR16C5, TCTN3, RPL13A, COL13A1, GSTM1, MED13L, DDAH1, GALNT7, ANXA1, SLC25A25, DOK4, HLA-DRB4, NR4A1, LATS2, ID4, CXCL1, NPR3, MMP2, CENPL, ZNRF3, LIF, CITED2, ZCCHC24, GNAL, NREP, ID1, CRYL1, TSPO, PLA2G4C, SRD5A2, FECH, SIN3A, RMDN2, STX12, ZXDC, TRA, SOWAHC, CXCL11, CD74, PITPNM3, CEP15, RIN2, ZNF365, LPAR1, OSBPL9, LTBP4, MRC2, PDE5A, PARP11, TM9SF1, IL13RA1, LGMN, NET1, PDGFA, DHX29, TMEM192, ATOSA, SNAP23, LRATD1, TAPBPL, PER2, MYC, NR4A2, METRN, CNDP2, TFCP2, ZNF432, RAB23, PPP1R12B, CST3, APPBP2, MYOF, MRPL43, ZNF239, SEMA5A, CREBL2, EFEMP2, FZD4, BTNL9, SLC43A1, CROT, LIMCH1, TTC12, F3, FAM50A, KLHL20, SCNN1B, DAB2, SLC16A2, TOM1L1, ZNF649, NFIA, POPDC2, ATP10D, SOWAHA, ITPR1, PIBF1, MRPS31, SFXN2, MGP, KCND3, MCEE, EFCAB7, ST13, SHANK2, TMEM161B, CCDC50, EIF4B, RERG, NHLRC2, IGF1R, THYN1, OGN, KIAA1958, PYGB, MAP1B, GUCY1A1, AMACR, EYA1, ANKH, TES, MTMR10, PYGM, C1QL1, AS3MT, MAP9, MAP1LC3A, CTBS, DACH1, CNN1, NOL3, REXO2, CCNO, TMED2, LFNG, MAGEA2B, GPR137B, HEG1, TGFB2, UAP1, DKK1, HDDC2, MATN2, ABCB10, TIMP2, SLIT2, CD9, LDB3, SLC40A1, PRAC1, TAGLN, PHLDB2, MIGA1, SERPINA3, GLRB, TP53, CLSTN2, CPQ, ITGAV, PGM5, EIF4A2, COL14A1, GCNT2, ETHE1, PAK1, RASA1, PRKCH, SMARCA2, RIMS1, CHRM1, PRPF18, THBS1, SLC36A1, CD36, HPGD, USP34, ADA2, JUN, CDCP1, WNK4, ITIH5, XPA, EDNRA, SH3D19, ATIC, PRPF38B, VEGFA, RGS1, GSTT2, MAFG, ITGB8, GPR87, AGBL1, GDPD1, MPPED2, PABPC4L, INO80D, ALOX5, DCP1B, HLF, GLB1L3, ID3, CCND1, SMTN, ZNF827, NPAS2, ERVH48-1, NTNG2, BIVM, DIXDC1, MAF, MAGEA12, CSAG2, GBP1, FAT4, SOCS3, HERC5, KPNB1, FMNL2, CASK, RB1, UPK3A, REEP5, HACD4, SLC12A7, ALOX5AP, PCOLCE2, ARHGAP29, SQSTM1, RALGPS2, PPP1R3B, SERPINB6, BOK, DCLK1, SORBS1, ERAP1, SSX4, DEGS1, PALLD, CTDSP1, ABHD3, ACTA1, ANKRD29, MCC, BEND7, LY6K, DDHD1, MCTP2, UGDH, RAB31, ARF1, PTGIS, PTGS2, GPX2, IKZF1, NDN, LAMB2, HLA-DQB1, HECTD2, PTGDS, LAMA1, PLA2G4A, SERPINA1, ABRACL, KCNAB1, SAMD5, CD47, FILIP1L, SALL3, SVIL, SLC6A8, PON2, CLCN4, FBXL3, RAP1GAP2, FMOD, BMP8B, ACACB, EIF2AK4, CREB1, PBLD, RAB4A, ZFX, PID1, ENOX1, FKBP1B, EYA4, IGFBP6, DZIP1, WASF3, ZNF350, POGLUT3, PDE4D, KREMEN1, MICAL2, ZNF613, RRAGD, VPS8, MIOS, CCNYL1, VCL, IGF1, MFF, BSPRY, CAPG, KRT5, ENC1, FYCO1, SHANK3, GLUD1, EDN1, SSB, FAT1, GLMP, TM4SF1, TICAM2, PTPN21, CYB5R2, RALA, CALD1, NFAT5, RBM24, NOB1, SLC35D1, HLA-DQA1, PTN, CDK7, TMEM63C, EEF1AKMT3, CREB3L4, BHLHE41, RFX6, ABCC4, TENT2, MRPS14, TBCEL, CDH1, CYRIA, HSPD1, CHI3L1, SMIM7, CCN1, CYP2U1, SRSF8, TEAD3, ACSS3, SYPL1, LGALSL, C1QA, S100A6, URB1, MEIS2, LDLR, ATP8B1, PLA1A, CPS1, ACAT1, CERS4, WIF1, KLHL5, SLC15A2, CYBRD1, ITPRIPL2, TRIM4, IRAG1, HOXB13, UBAP2L, KIAA0040, REPS2, PHACTR2, H3-3B, FNIP2, MSMO1, TRIP6, CAMK2D, CAMK2G, UNC5D, MTERF4, GAB1, SLC45A3, COL4A5, ADRB2, OLFML3, DSC3, HEXB, SPON1, SSPN, ZFY, BICD1, PDLIM3, FGF13, LSM14B, CCDC68, RWDD2B, UBFD1, RCAN2, AMOTL1, TCEAL7, FSIP1, ZNF614, GREM2, GATA3, SLC6A14, INMT, SLC2A10, TMED5, DLD, SEC14L2, PGR, ANPEP, MTHFD2L, CYLD, TRAPPC4, SOS1, JPH2, SLC16A5, PTGER4, RAB6A, OSR2, MAGEC1, RGS4, DPYD, PCSK6, TSC22D1, ZMYM6, GRTP1, GP1BB, PLPP6, SGPP2, TANC1, SCGB3A1, SLC26A6, CFL2, MYO5C, OSBPL10, SYNPO2, ACTN1, TRIB1, SYTL1, CSRP1, STAM2, EGR1, BMP2K, PDE8B, ZKSCAN7, ALDH1B1, NFU1, NQO1, C4A, RNF180, CD109, TJP1, FBXO8, ST6GAL1, PRICKLE2, TOR1AIP1, STRBP, IDH3A, SLMAP, MRPS5, TAGAP, SLC66A3, LDLRAD4, RUNX2, PHLDB3, SLC25A37, TDRD1, BTG2, ANGPT2, ZG16B, BCL11A, TENM2, CHRDL2, KIFC2, CYSTM1, CRISP3, LRRFIP1, EML5, HEXA, FHL2, IDE, NDRG3, CD302, CASP1, IQGAP2, SDHD, MAP2K6, TCEAL1, GTF2B, CASP4, TMEM107, CAMK1, C3, ZCCHC7, ORM1, STAT1, GATM, PPP1CB, MXRA5
Column: 12920_2014_74_MOESM11_ESM.xlsx-Module_Genes-gene_symbol

Paper: PMC4351903
